Paper: PMC3956676
Gene lists read by software from the paper's tables and supplementary files (Rummagene). Names were converted to human gene symbols, whatever the organism studied; row order is not kept.

Column: nihms538281.nxml--Gene
Caption: We confirmed the associations of 12 SNPs with prevalent diabetes in ARIC and MESA (**Table 2**)  Significant associations of 12 GWAS-identified risk variants with prevalent T2D at enrollmentaP-valueNOTCH2ADAM30GCKRTMEM195PPARGIGF2BP2CDKAL1JAZF1CDKN2BTCF7L2NRZFAND6PRC1
Genes (8): CDKAL1, TCF7L2, JAZF1, PRC1, PPARG, CDKN2B, ZFAND6, IGF2BP2
